Paper: PMC4082627 (part 2 of 3)
Source: Rummagene, which extracts columns of genes from supplementary tables. Genes are given as human symbols even where the study used another organism, and not in the table's order.

Column: 12864_2014_6197_MOESM8_ESM.xlsx-ER_ZNF_FoxA1-Nearest_Ensembl
Genes (1121): SMOC1 TMPRSS3 SPINK4 ABCG2 SLC45A1 SDC4 PCDHAC2 CAPN11 IQSEC1 C19orf33 AWAT1 TRIB1 DTNA PPP1R15B PALLD CEP57L1 SPRED2 BHLHA15 SMARCA2 ANKH MRGPRX2 ARHGEF18 MANBAL PM20D2 TPRN VGLL4 SH3BP4 NINL RNLS PLAAT2 SERPINA6 LRIG1 CTSL GDNF ALMS1 AGPAT3 SLC28A1 TPD52 MRPL14 RAPGEFL1 EPHB3 SIAH2 MYLK DNAH8 SLC25A36 FAM170A CSAD JUP TAFA5 HRH2 ANKRD1 MAPK13 TMEM185B KRT7 IQGAP2 CDC34 IGFBP7 MICOS10 COPS8 PIM1 NCOR2 PTPN4 MYEOV APCDD1 PLAC1 RHPN1 AXIN2 STK24 COL9A2 ESRP2 GAB2 ABTB2 AHCY RIPK4 EXO1 PTGES TPCN2 ITGB6 SDC1 GTSF1L DCAKD XRN2 OR1D5 AQP7 HPDL ASB2 EPB41L4B KIF16B MPRIP CRB2 PLXNA4 TSC22D2 PRR15L LPIN1 GAPVD1 ATP2C2 FBLN2 IER2 SHB CRACR2A RMI2 CDKAL1 IKZF3 NR2F2 CRACDL GML CLDN4 ZNF536 SATB2 VPS37C PLK2 FBXO7 UBE2E2 LDLRAD3 CERS2 MAST2 NPY5R LAMA3 PHLDB2 BAIAP2L1 PLLP HMX3 CAMK2D VDAC2 WSB1 PYGL DAPL1 NPAS2 ISG20 CSF3R SEMA5B DNAJB6 LMX1B ASB13 C6orf132 GNAL LGR6 SLC16A5 CACNA1I SLC6A6 GABRP TTC39A ZSWIM2 CSGALNACT2 S100G CHKA LAMC1 SLC8A3 DYNLT3 SSR3 SPRR2F EGR3 EML1 RAB37 CDRT15 ST3GAL1 CDK5RAP3 ENTPD8 TFAP2A FOSL2 EMC3 INTS5 SRPK1 JARID2 GDPD5 IP6K3 SUSD4 SLC13A4 SNRPE ARFGAP3 NRSN1 ZNF608 BCL11B BCL10 GPER1 HPCAL1 BDKRB2 LRP5 CCDC12 CIITA PPIF SNX14 GNA13 KIF13B SLC19A1 DLG2 TMEFF2 GPRIN1 NPNT CAMTA1 UBE2QL1 TOP6BL FRMD3 AMOTL1 AMBP NR1H3 HMG20A JADE2 MITF RNF223 SLC1A5 KCTD15 SHANK2 QKI RAB4A COL5A1 LCORL HCK CDHR3 TM4SF4 PSEN2 TBL1X RAPGEF3 TMCC1 BMERB1 MTSS2 PPFIA1 HES1 ZC3H4 TPM4 DYRK2 CCSER1 HMCN1 FBF1 NEDD9 STYXL2 RAB3GAP2 N4BP3 SUSD6 WFS1 DPP4 LSM3 LYZL1 ACTN1 LIMK1 PNKD SEPTIN5 TPRA1 TOB1 AP3D1 CHCHD6 PRKAG2 SHH RGS3 P2RX2 CNPY1 GNL3L PCDH1 PLAC8L1 SERPINF1 GNA14 PRDM1 TST MAOA ITGB4 RUNX1T1 PTPRF PLEC MED30 BCL3 INTS1 SDR9C7 ZKSCAN1 EFHD1 SLC5A11 KLHL35 CARD19 EXOC6 FBXO41 TMEM127 TRIM56 CLIC5 CXorf66 CAPN9 PMP22 SPDEF NFIC OR13H1 NUP210 MTURN GPR45 TSPAN14 THBS4 ERBB2 ARHGAP35 RGS7 TNFSF15 CREB3L2 CERS3 ASPRV1 LIF ATP9B SEMA3B IRX3 EDN2 DIPK2A EIF4A2 BHLHE40 EML5 NDRG1 CRIP2 COG7 NMNAT2 RET VDAC1 EPC2 RGS9 ESRRG CDS1 KRTAP1-5 AQP3 MTIF3 SMAD3 REV1 SPOCK1 ATP2A3 MMP17 PELO FURIN UBL4B RTL5 MAP2 CPT1A TLR5 ERMP1 NAV2 TRAM2 ECE1 DOK7 CEMIP DCLK1 SOX6 HIVEP3 RD3 TBC1D16 SCARB1 GCA PSCA PRMT8 EPHA6 HOXB1 RAB15 MTA3 TLE1 CNTNAP4 EYA2 CCN5 PNRC2 NT5C PSD4 PRICKLE1 WDR91 ESR1 IRF2BPL TMEM229B EMP2 PPP1CB PPARGC1B TBX3 CABLES1 CUEDC1 NTSR2 CNP RAPGEF1 TBC1D2 SERPINA3 ARL4C FLNB RELL1 GSG1L ROPN1L AFF1 AUTS2 TTC7A SLC35B4 SPPL2A TMEM120B KRTAP5-7 PTK2B JUNB ARHGAP40 CCDC40 SLC45A4 MSI2 KCNA6 XXYLT1 NECTIN4 STON2 KITLG TSPAN1 DOCK1 INHA ZNF77 TAF1C ACTR3 TKT CAPZB DPEP2 CLDN9 LHFPL2 CRISPLD2 FGD2 KCTD6 GRB10 P2RY2 CDC42BPG PDE6A ATG101 ST8SIA6 RAB8A DUSP5 IER5 PLPP3 MLANA DDX19A KIAA1210 MMP9 RAP2C RHCG BLTP3A TAC4 WSB2 ELAPOR1 CLXN MICALL1 RAP1GAP GPR12 CREB3L1 EFNA1 CPEB4 GUCA2A UCP1 CSTPP1 CD9 TRAF4 ARK2C SPIRE2 NECTIN2 JMJD4 CCDC70 SPNS2 SNAP29 ZNF750 MYO5C KCNH7 TFF1 DLG1 NFASC CUX1 CAPNS1 COX6C AHCYL2 KCNK9 ECI2 HK2 USP43 FAM168B CMTM8 ABR SUSD1 MREG RHOF SEMA4B TP73 RALB DAGLA EEIG1 GADD45B ERGIC1 GLI3 TRH CAMK2G UBTD2 HERC1 SRGAP3 ZNF217 MED18 PIP4K2A INSM1 KCNF1 TMEM106C KCNK5 ANKRD2 SRSF10 CD2AP SIL1 RNF157 ID1 LCP2 CHST12 ANKFY1 UST FRAT2 STK17B SYPL1 TANK TMEM184A IL16 MYOF SLC25A19 BRINP3 BEND2 PSMA6 ARFGAP2 EHHADH YWHAZ RNF185 MERTK PLCE1 POFUT3 CD22 MN1 FHDC1 ITCH SH3RF2 C1GALT1C1 UNC5CL FAM178B VIPR1 EN1 PDZK1 CSPG4 ZNF185 GASK1B MYBPC1 PHF2 GLCCI1 PLIN3 SIK1 RAD51B UQCC2 CDK6 RNF43 XBP1 NREP SFRP1 FEM1A ARVCF KLF3 KCNK6 CST6 CHMP4B MRTFB PLS3 SNX8 ARL14EP KIT MYO10 SLC29A3 TMPRSS15 NOVA1 PODXL SERBP1 TMEM38B SPATA13 OTOR RBMS1 ISYNA1 PKP4 LGSN USP12 KRTAP5-6 SCNN1B GUCD1 SLC9A4 ATP6V1G1 LAPTM4A AMOTL2 B3GNT3 CALML3 CRKL LRRC4C LDHAL6B BCL6 AGPAT2 INPP4A TRIM29 MECOM CYP8B1 SLC4A3 PUM2 BDH1 SYNE2 KRT19 TFCP2L1 GHRHR EPAS1 KRT37 ETNK2 TMEM164 SLC22A25 RIOX2 PLEKHA7 RBBP8NL POLI PRL RARG EPHB4 VAV2 CTBP2 SERPINA1 ATP6AP2 HOMER2 ATXN7L1 GLI2 RND3 CIB2 PDXK DHRS2 KIF3C BAIAP2 PRKCE ZHX2 NUCB2 SLC9A8 HDAC11 CD63 BCO1 MTPAP PTK2 TAF1B ZFP36L1 KCNB1 DUSP10 CAPN2 GRAMD1A THNSL2 ROBO1 MGAT3 SEPTIN9 CLPSL1 CLINT1 PRKCD TRIM46 ALDH3B2 SYK STX1A ABCC2 HNMT MICALL2 CALM2 JAK2 TEX26 GALNT5 FOXL1 DAPK2 RPL32 DCBLD2 MGLL SUSD3 AR ATP6V1C2 ZNF853 CITED4 SBNO2 FAM53A COL6A1 ADCY5 RFT1 SLC7A2 HIP1 DUSP16 TSEN2 PIK3C2B GATA4 PABPC1 TET2 CCDC69 PSPC1 SPATS2L KLF4 C1orf105 DRC11 GARNL3 SLC38A1 ID4 PHLDA1 CARTPT CCDC88C RABEP1 CXXC5 PDLIM3 MATCAP2 ACTL7B MCCC2 ZMYND19 LDLRAD1 APC EFNA5 CYRIA ANKRD27 TNS3 EHF ABCC11 KCNMA1 FXYD2 HSPH1 GALNT10 LRTM2 SCOC ODC1 PTPN11 RAP1GAP2 VXN SLC12A4 HSPB1 RAB10 S100P ZFX IFRD1 ENDOU RUNX3 SUMF1 HLX RAB11FIP4 ZG16 DOP1B MBP DNASE1 NACAD SPIRE1 TRIM14 MYO3B PLA2G4A ALK UQCR10 MIER3 WDR89 NOD2 DLL1 BIN3 SNX13 TNFRSF10D ACSBG1 ORAI3 FRK LGR5 NRXN3 PAK4 SLC26A9 SCN4A MED15 FKBP2 CPB2 RNF19A RPIA GPR139 MROH2B HOXC13 TRAPPC9 CEP20 MRPS11 GPR37L1 GRHL2 GDF7 ABHD17C ADAM8 PAQR5 PDK4 SLC6A17 EARS2 KCNN4 KPRP FSIP2 ARFGEF2 ZNF710 C11orf86 ANGPTL2 OSTF1 CASTOR1 HNF4A PRTG GATA6 ARHGEF10L DNAJC15 RTN4 INF2 CPSF6 DNAJC5B PLAC8 SLC35F3 IER5L CTPS1 DGLUCY CHMP6 IMPDH1 STIM2 PTGS1 FANK1 FUBP3 PTGIS MCTP2 TPM3 SPIDR CAPN13 RPRM TLE3 RRP12 ADRA2C STEAP3 CAT GCK EPHA2 OAS3 BLVRB SCIMP GLUL SLC16A2 BTAF1 IRF8 WWOX BID UBE2F ATP11A KLHL25 RHO ANO6 SPRY1 GALNT2 DENND3 EHD1 MIDEAS UBAC1 RDX GTF2IRD1 SH3TC1 PWWP3B BPIFA2 RYBP ARRDC2 APBB2 SYNGR1 GFRA1 CNNM4 CHST8 SLC48A1 ZMIZ1 AHR CPXCR1 MAT1A ABLIM1 NDST2 POU3F4 YPEL3 PAPSS2 CACNG6 HS3ST6 GGA2 EVL SIVA1 MRPL13 RASEF ZNF296 ZNF804A QSOX1 TM4SF20 SYTL2 RPL38 GATA3 FLT1 CLDN24 SLC1A3 FAM180A COMTD1 SOX4 GJA4 FTO COL26A1 ID2 ELF3 ANKRD55 MDM2 NBEAL2 NET1 CD180 PPL PITRM1 PTPN12 PARP15 PXDN KDM2A PLCD3 ARID5B MAL DNMT1 SPTBN5 NCKAP5 PRSS8 GSE1 MLPH DDX1 DSTN ZNF703 TBCEL FST FAM174B TIPARP WASL P2RX4 FAM9C SIDT2 ADARB1 FAM133B TIAM1 SNRK TBC1D22A SPSB1 ETS2 FAM3C GOLM1 BANK1 TNS1 STC2 TMEM94 EDEM3 DDX3X SDK2 PCF11 KRT83 SETBP1 CYP1B1 GSK3B PKIB CD59 ANO1 MAP3K1 KCNJ6 HEY1 PPFIBP2 CIB3 KCNU1 TNNT2 SLC30A5 CD83 FOXP1 KIAA0232 IRS2 TM7SF2 MGP USP2 KRT80 KAT6B ALDH2 BICD1 HMGN5 IL6ST HID1 NRIP1 EVA1A MDM4 ATP6V1C1 STN1 NKPD1 ODF4 OPN1LW USP7 FHL1 DMXL2 UBE3C DLG5 CAPG TC2N UMODL1 PPP2R2C BICD2 DAPK1 SLC15A3 RBM47 TBC1D9 TSKU SLC16A7 DLG3 MAFK ACOT4 ATP8B4 TRIM16 TAX1BP1 TMEM160 ERICH3 EVX1 DAB2 MACF1 TAF8 STK39 PRLH ITIH6 PIEZO2 MGMT PRSS27 FGF18 CALML5 SEMA4D CLDN23 SP3 CBLN1 SMS DMRT2 HNRNPLL FAM171A1 NKX2-5 MAP7 ANKRD46 CMBL AKT1 PKDCC JADE1 STRA6 GFRA2 ERCC4 HAS2 ATP6V0A4 DHRS9 KBTBD6 HDDC2 NHLRC1 CLCN4 ZFHX3 MORF4L2 VWA3B PTPRJ RAB11A ARHGAP24 KLF13 TGFA NAMPT TGIF2 PLXNA2 UBE2H PIEZO1 SMAD7 SULT2B1 BTD ANXA11 TRAK1 ACSS1 SEMA6A PLA2G10 RAB35 LYPD1 RIN2 MAF LDLRAP1 PRKCH SLCO3A1 HSBP1 DAAM1 BCOR DYNLRB2 RALGDS KPNA7 DOT1L SLC25A45 DGAT2 TGM2 CDH1 VPS37B FNDC3B NOG BAG3 PTPRE ANKRD17 GIPC1 STT3B RPLP1 AGTR2 ACKR3 TENT5A KRT8 PGS1 WNT2B MYO5A PRKAR1B BCAR1 RPS6KA3 NUDT1 ITGAV BCL9L WNK1 ZFP36L2 TMEM45B C2CD4A FXYD5 SLC16A3 ADRB1 CCT6B MSX2 KRT13 MRC2 CCNP PIK3R1 CTIF FNIP2 TMEM92 LYZL2 NANOS1 SLC25A1 EDN1 FKBP4 B3GALT5 NANOS3 INPP5A UVRAG GFER GREB1L KIF23 LPCAT1 CORO2A CCDC9B RNF139 RNF181 GLCE TPD52L1 BRINP2 KLF6 NCMAP GTF2A1 FYN AREG MTUS1 SOX3 ICOS

Column: 12864_2014_6197_MOESM8_ESM.xlsx-ER_ZNF_FoxA1-Gene_Name
Genes (1142): FLNB EPHA2 KRT7 GTSF1L TAFA5 REV1 KRT13 KPRP RGS7 PRLH OR13H1 GABRP HNMT CSF3R PLCE1 ACTR3 EDN1 C1GALT1C1 DNASE1 GJA4 HRH2 INPP4A ROPN1L RRP12 QKI EMP2 DHRS2 AWAT1 DUSP5 COL9A2 VDAC1 BIN3 ATP6V1C2 FOXL1 ADCY5 DNAJB6 SERPINA1 KCNK5 ACTN1 NCMAP RAPGEF3 IRS2 GML CALML3 CSPG4 TMPRSS3 ANO6 CNPY1 PIK3C2B BANK1 SLC25A19 KCNH7 UMODL1 ITIH6 NRIP1 BID OR1D5 CD9 BCL6 P2RX4 SERBP1 CCSER1 VGLL4 FGD2 NOVA1 ARFGAP2 CAPZB AP3D1 EDN2 CHCHD6 FANK1 SIVA1 TMEM238L YWHAZ AXIN2 CTBP2 FAM174B ERCC4 TMEM247 LRP5 SCN4A SLC6A6 MTPAP HNF4A TMEM94 HIP1 AMBP BHLHA15 RIN2 EVA1A PCDH1 SLC6A17 SLC9A8 CRIP2 RAPGEF1 ENDOU MAP3K1 ZC3H4 GUCD1 FAM178B FAM3C PLAC8L1 PAK4 PTGIS SLC26A9 LIF PHLDB2 CCDC12 ATG101 SDC4 B3GALT5 MYOF ICOS PTPRF CDK6 SFRP1 PTK2B MATCAP2 KCNK9 EFHD1 GADD45B FRMD3 GAN TSKU TSPAN1 ALDH3B2 EARS2 MAOA FOXP1 EPPK1 CLCN4 PLS3 ZNF853 ZSWIM2 RBBP8NL HPCAL1 N4BP3 PRDM1 VIPR1 NMNAT2 CHMP4B PTPRE RHCG PLXNA2 COPS8 TRAK1 DNAJC5B CORO2A CYP8B1 TBCEL CAMK2G AMOTL2 DAPK2 ABLIM1 ANGPTL2 EMC3 JADE1 IRF2BPL UBE2E2 CAT DLG3 CDKAL1 TOB1 CXorf66 CLXN SLC7A2 STC2 HDDC2 ITCH SLC19A1 PKP4 ARHGAP24 ARRDC2 SLC35B4 MACF1 GATA6 INTS5 RAB11FIP4 GNA13 ATP6V0A4 C19orf33 KCNMA1 MGP TMEM38B FBXO41 CIB3 LGR5 SLC8A3 RIPK4 MAF LSM3 RTL5 GSK3B KCTD6 PNRC2 RAB37 PRSS41 ZNF296 TMEM229B COL26A1 GARNL3 CARD19 HLX PKIB DLG1 RTN4 NT5C MED18 NCKAP5 P2RX2 DACH1 BLTP3A FBXO7 LDLRAP1 ADARB1 PRKAG2 PALLD WFS1 SATB2 CHKA PKDCC FST SOX4 IL6ST CRACR2A RNF185 CUEDC1 SDC1 EVX1 MTURN GPR45 JMJD4 CCNP SNAP29 ITGAV CERS3 PAPSS2 NKX2-5 LGR6 DTNA GASK1B SPOCK1 ATP9B PUM2 TM7SF2 PPL RHPN1 TSPAN14 PPARGC1B DOP1B CREB3L1 ASB2 JUNB SEMA5B CLIC5 AUTS2 PODXL DMXL2 LYPD1 IQGAP2 MBP EPHB4 ZMIZ1 ARHGAP35 JADE2 DHRS9 KIF3C PSPC1 KLF13 MYO3B BCL11B KCNA6 GSE1 NPNT SLC1A5 CD2AP TRAF4 SPATS2L MRTFB PAQR5 CDC34 CHST12 SPIRE2 RALGDS MYO10 PIK3R1 TPRN PRSS27 MICOS10 NPY5R TRAM2 SMARCA2 HES1 RMI2 UBTD2 FXYD5 SNX13 ZNF710 TNFRSF10D SPTBN5 FNIP2 UQCR10 CSGALNACT2 PRKCH CPT1A SPIRE1 SHH PPP1R15B BPIFA2 LMX1B FURIN GNA14 STK39 SLC29A3 CALM2 PRL ALMS1 DLG2 KIAA0232 CPXCR1 SLC13A4 UBE2F CRISPLD2 GLI2 IER5 CREB3L2 HDAC11 PTGES GALNT10 CCN5 CD59 GCA BTAF1 ELF3 TMEM106C MYO5A NCOR2 ARHGAP40 WNT2B SYK EYA2 GOLM1 ABCG2 CERS2 B3GNT3 NBEAL2 USP7 PSMA6 BMERB1 ESR1 CXXC5 FUBP3 S100P PRMT8 ATP2C2 TLR5 ADAM8 ANKRD27 BAIAP2 SYPL1 ARL4C STRA6 USP12 FAM168B CAMTA1 TGM2 MECOM LGSN CLPSL1 ZNF804A RD3 BCOR TNFSF15 MMP17 TGIF2 POFUT3 PABPC1 SLC25A36 ARFGAP3 AR NDRG1 ZNF217 SLC12A4 NANOS1 COL6A1 KRT83 JUP DOK7 TMEM184A LCORL RNF19A RNF223 FSIP2 IKZF3 SERPINF1 CALR3 STON2 MN1 SLC16A5 CTIF TLE1 KIAA1210 DNAJC15 PLCD3 ERICH3 RGS9 SRGAP3 RARG GUCA2A WSB2 GAB2 NECTIN2 IMPDH1 GFER SSR3 RBM47 ARK2C KCNN4 TRAPPC9 GHRHR TAF8 GLI3 SLC25A45 FOSL2 ARVCF TPD52L1 PRSS8 NOG TMEM127 CPEB4 SDK2 GPER1 SMAD7 EML1 GSG1L CARTPT GCK ST8SIA6 CRACDL EPC2 CAPN2 KRTAP1-5 RNF43 NAMPT PRR15L TRABD2B BICD1 GAPVD1 VPS37C SLC16A2 RGS3 SLCO3A1 NR1H3 WWOX DOCK1 PDE6A SEMA3B TMEM45B KCNU1 IQSEC1 SULT2B1 TGFA VAV2 CLDN9 SUSD1 GLUL DPP4 FRK SCARB1 SHB MICAL2 PLAC1 SMS CEP57L1 S100G GTF2IRD1 MTIF3 SOX3 TFAP2A KIF16B CIITA VDAC2 KRT80 BDH1 ID1 LRRC4C ZNF703 DCAKD ISYNA1 PTGS1 CST6 TAX1BP1 CAPG PHLDA1 SIAH2 UST GRHL2 CD22 ANKRD2 P2RY2 CHST8 NKPD1 BRINP3 SUSD4 CHMP6 TRH LAMA3 CSAD RNF139 RPS6KA3 SEMA4D PDK4 ABHD17C CLDN4 FBLN2 FEM1A KRT37 FKBP2 TFCP2L1 DDX3X RHO TRIM29 KLF6 CEMIP RAB3GAP2 TBC1D16 SPRED2 MICALL1 MREG CCDC88C APCDD1 PLLP GPR37L1 PLAC8 MAPK13 CYRIA SERPINA6 SETBP1 TPM4 SLC9A4 TIPARP PMP22 HSPB1 ADRB1 SCIMP TAF1C C1orf105 MDM4 FHDC1 CAMK2D AGPAT3 SH3TC1 CALML5 CYP1B1 SNRPE NOD2 EEIG1 DRC11 ALK FAM9C FYN CITED4 PXDN KCTD15 SRSF10 DUSP16 RPRM TM4SF20 APOBEC3A_B EPHA6 RAP2C SPSB1 CNTNAP4 ZNF750 ESRP2 KRTAP5-6 EPB41L4B FBF1 PWWP3B BICD2 KLHL35 NECTIN4 TMCC1 RFLNA HEY1 TFF1 TM4SF4 LAPTM4A SUSD3 RAP1GAP SLC38A1 PLEC ACOT4 CAPN13 DLL1 HS3ST6 CEP20 FNDC3B MAST2 TMEM120A BCL10 DGAT2 PPP1CB ANKRD1 RPIA CACNA1I COMTD1 SH3BP4 VXN CAPN8 ECI2 RET RAB8A JAK2 PLEKHA7 RAB10 MPRIP LYZL1 LCP2 TSEN2 AQP3 NAV2 COL5A1 ADRA2C KRTAP5-7 AMOTL1 KLF3 ENTPD8 HK2 TMPRSS15 MAL DMRT2 LDHAL6B RABEP1 AKT1 KCNK6 PIM1 KRT8 DYNLT3 TBX3 SUMF1 ACBD6 PCF11 SPIDR RFT1 PTK2 MAP2 GREB1L STK17B PPIF SLC1A3 CRKL PELO CNNM4 ABCC11 CDH1 MAFK KCNJ6 CMTM8 CDRT15 TST DAGLA TMEFF2 WSB1 ARHGEF10L GDNF MLANA KDM2A MTA3 NHLRC1 PSEN2 COG7 UBE2H HOMER2 GATA4 EVL TLE3 ARID5B SLC30A5 MED15 HPDL EHHADH ERBB2 EN1 SLC22A25 MGLL THNSL2 STT3B WDR91 SCOC IRF8 WASL ETS2 MSI2 CCDC70 TSC22D2 INPP5A SCNN1B LDLRAD3 PIEZO2 VWA3B HCK PLA2G10 RYBP AFF1 SIDT2 CLINT1 NFIC FHL1 ST3GAL1 EPAS1 SERPINA3 ITGB6 GIPC1 SYNGR1 TPM3 DAPK1 TNS1 ZNF185 NINL CCDC9B ODF4 CCDC40 ITGB4 SPNS2 HMG20A PCDHAC2 GRAMD1A MTUS1 PRTG PYGL MRC2 PM20D2 LRTM2 TMEM164 TRIM14 EIF4A2 HID1 SBNO2 TTC39A VPS37B RELL1 CNP DGLUCY SOX6 MTSS2 DCBLD2 TANK ANXA11 RNLS UBL4B PRKAR1B OAS3 PTPN12 ECE1 GFRA2 NPAS2 SPINK4 CPB2 SLC15A3 XBP1 PRKCD LRIG1 DPEP2 UBE2QL1 DAAM1 CBLN1 INHA ETNK2 USP43 FAM180A ANKH IRX3 ZFX SPATA13 FAM171A1 RDX TNNT2 DDX19A BCAR1 OSTF1 GTF2A1 MDM2 SYTL2 SPRR2F RHOF NUCB2 UQCRHL IFRD1 MANBAL SEMA6A FTO NACAD KCNB1 ALDH2 TC2N CHN2 DIPK2A CAPNS1 EHD1 TMEM92 TNS3 POLI PIEZO1 SLC25A1 PLIN3 GALNT5 EFNA1 RPLP1 ATP2A3 ASB13 TBC1D22A DNAH8 CSTPP1 CRB2 RAB4A PLEKHG4B AGTR2 SEMA4B SNX14 DLG5 BEND2 ABCC2 RBMS1 UVRAG DUSP10 DAPL1 STK24 SMOC1 ARHGEF18 POU3F4 MYLK BAIAP2L1 CMBL WNK1 EDEM3 HSPH1 PRICKLE1 ANO1 CDK5RAP3 ID4 HERC1 PPFIBP2 FRAT2 GPR139 YPEL3 DYRK2 DENND3 PPP2R2C MORF4L2 KRT19 FAM53A ARFGEF2 DYNLRB2 RALB ELAPOR1 TBC1D9 HMGN5 ACTL7B GPR12 NET1 SLC48A1 IER2 EML5 TKT ATP8B4 MITF BTD TIAM1 ATP6V1G1 ASPRV1 TMEM120B CLDN24 SLC16A7 ERMP1 MRPL14 AGPAT2 TPRA1 ZKSCAN1 PTPN11 STEAP3 PLPP3 CDS1 MCCC2 FAM133B BCL9L XRN2 RAPGEFL1 KLF4 DCLK1 DAB2 BAG3 KAT6B PRKCE PDLIM3 RAD51B CCT6B TBC1D2 GDPD5 FGF18 ARL14EP LHFPL2 RASEF RND3 PTPN4 HAS2 RUNX3 GLCCI1 ROBO1 KIF13B TRIM16 KLHL25 CUX1 OTOR SUSD6 QSOX1 KIT TBL1X GATA3 ACKR3 CAPN9 RAP1GAP2 DDX1 HOXB1 ZMYND19 STN1 CSNK2A3 UBAC1 SNX8 SH3RF2 MRPS11 ATP6V1C1 EGR3 RPL32 HMCN1 PSD4 MLPH PDZK1 EHF KBTBD6 SMAD3 NEDD9 SIL1 ZFHX3 PIP4K2A EXO1 ANKRD55 TRIM56 ATP6AP2 RIOX2 ZHX2 MIDEAS AQP7 CDC42BPG GALNT2 GGA2 TEX26 NREP USP2 CD83 BCO1 DSTN XXYLT1 C16orf95 GNAL MAP7 CACNG6 TRIB1 PLA2G4A MRM1 TOP6BL LPIN1 SLC35F3 ATXN7L1 MGAT3 SP3 NANOS3 WDR89 GFRA1 ANKFY1 TMEM160 PSCA HMX3 RNF181 SIK1 MCTP2 CDHR3 MMP9 EXOC6 PARP15 PITRM1 RAB35 APC AHCYL2 UBE3C ID2 FKBP4 CASTOR1 FAM170A SYNE2 PGS1 HOXC13 BCL3 SRPK1 C6orf132 AREG PDXK ZNF77 CD180 SLC45A4 INF2 CIB2 TTC7A SHANK2 ERGIC1 RNF157 INTS1 LOC728743 CAPN11 FXYD2 EPHB3 MAT1A GPRIN1 MYEOV KPNA7 TAF1B UQCC2 TPCN2 LAMC1 NR2F2 LDLRAD1 CD63 ZFP36L1 MGMT PNKD CLDN23 EFNA5 MERTK KIF23 RPL38 AHCY GDF7 LYZL2 COX6C ZNF536 PLK2 PPFIA1 GRB10 DOT1L MSX2 ATP11A SDR9C7 NRXN3 HSBP1 AHR MRGPRX2 APBB2 PLAAT2 ZFP36L2 HIVEP3 ACSS1 ODC1 NFASC LIMK1 KITLG ANKRD46 IGFBP7 UCP1 BRINP2 MICALL2 UNC5CL ABR CTPS1 ISG20 RUNX1T1 ORAI3 INSM1 SPPL2A SNRK IP6K3 RAB11A GLCE ANKRD17 NUDT1 C11orf86 MYBPC1 THBS4 CCDC69 NTSR2 MRPL13 SPDEF GNL3L SPRY1 MED30 ZG16 TMEM185B SLC5A11 ZNF608 PLXNA4 CPSF6 JARID2 FLT1 SLC16A3 LPCAT1 NUP210 PHF2 CABLES1 TP73 TENT5A BHLHE40 SPON1 BDKRB2 C14orf132 DNMT1 IL16 TET2 HNRNPLL GTF2I C2CD4A IER5L SLC28A1 MYO5C OPN1LW SLC4A3 RAB15 NRSN1 ACSBG1 STIM2 ESRRG MIER3 CTSL TRIM46 STX1A ABTB2 NDST2 KCNF1 TPD52 BLVRB SLC45A1 PTPRJ MROH2B TAC4

Column: 12864_2014_6197_MOESM8_ESM.xlsx-GATA3_only-Nearest_Ensembl
Genes (1457): AARD PTRH2 CD3E GRHL1 ADCY9 IWS1 TSPAN2 FIGN DGLUCY B3GNT6 PTPRC VPS13B NOPCHAP1 ATP6V1H PTP4A2 RIPK4 FOXD2 TCF7L1 CC2D1B ADCY1 PRKAA2 KCNK9 C19orf12 ATPAF1 PITPNC1 SLC16A7 FSIP1 YPEL5 BCHE PPP1R12B KRT7 CNNM4 THADA BMP5 FOXP1 ADGRF1 ZNF385B ABHD12B BCL2L1 MARCHF3 PHOSPHO1 MAP7 FHIT DCBLD1 ANKS1B COL11A1 ANXA13 RIMS2 PSD2 BMPR1B S100P TBC1D2 FAHD1 FRG1 SIRT4 UGT2B10 SUCLA2 HOXC13 KCNMB4 UNC13C MAP3K2 PLSCR5 H2AC21 S100A11 RELL1 ANKRD30A RASGEF1B TMEM116 COCH DUT KIF2A HES1 RIPK2 TAFA2 CETN3 THEMIS PRLH HMGCLL1 SNX13 MAPKAP1 MTDH CD58 TRPS1 SATB1 SHISA2 LRBA ARPP19 DCP2 GADL1 ATF3 DCTN1 ZFP64 TNFSF10 FZD6 BCL11A CAP2 APBB2 USP50 KCNJ3 FAM209A BIRC6 COX8C OSBPL9 CCDC81 NIBAN1 CEP350 EPC1 TFPI PCSK2 GOLM1 HTR2B DNAJB6 CSNK1G3 FEM1B GPATCH2 ESD BACH1 ZFAND6 WWC1 YY1AP1 ANKRD46 KRTAP10-3 SAMD10 ATRNL1 PSMC5 DENND3 RPL37A SNX2 ST3GAL2 BTN3A2 LRRCC1 PTPRQ IGF2BP1 SPRY2 MKX GOLT1A TBCA LYPD6B TMOD3 MRPS30 MIOS GALNT7 SCNN1G CAST RPRM ARHGAP24 TEKT5 PDSS2 LEO1 SPTSSA TENT5C DTWD1 SLC9A8 MCF2L2 BRDT LRFN5 ZNF462 CD96 CRBN ZNF592 AVL9 LRP12 GRAMD1A ATXN7L3B LRCH1 ZBED2 SYDE2 GPR87 CDH18 KCNH7 SYT10 PTPN21 HAS2 IKZF2 GRIP1 TDRKH CRACDL TRIQK NTM ESYT2 NFIB LSM6 VHLL FAM32A GPHN NCOA1 CNOT2 BZW1 TCP11L2 VIM PLS1 CACNG1 AP2S1 MSRB2 DAB2 ECSIT G3BP2 IBA57 PSMD12 GNA13 PLXNA1 RANBP9 RYK KALRN SLC38A1 WDR93 SPAG1 NUDT7 RCBTB1 PSMB1 SHROOM1 NOL10 CALB1 SLC27A2 VCPIP1 NINL KNTC1 CADPS2 OTOL1 PTGER4 ASNSD1 ENC1 CSRP1 SLC41A2 NBN PCDH7 AP3S1 KSR2 AIF1L FAF2 PPP1R1C ATP8B4 PPP2R5C MAB21L2 MAP2K3 RAG2 ZNF662 SQLE HIF1A SLC2A8 CDYL XPNPEP1 PLCG1 TXK ABCA1 ZNF706 NR2F2 SHCBP1L ABCA10 MMP16 LYPD6 FBXO33 DAPK1 EYS HERC1 ACYP2 PGPEP1L YPEL2 TTC28 MSX2 ADRB2 VIPAS39 TENM4 HINT1 PAWR MN1 DCAF4L2 DPYS OSR2 CTTN SOS2 FAM91A1 PABPC1 FZD7 SLC24A4 GPD2 DPY19L1 YWHAZ CLRN1 IGHMBP2 MFSD1 MON2 SPMIP5 KCNS3 TUBB1 METTL2A CDH11 GMFB NEDD4 RAB27A CHGA RPRD2 SYT2 PTBP2 SFXN3 LY86 C17orf58 RNF145 CDH8 TTF2 CPO CDK5RAP2 FSIP2 CYP27B1 NRSN1 CRTC3 ANKRD50 TMX4 NKX6-1 MIXL1 TMEM140 PTPRJ WASHC3 FZD8 BBS9 TIMCC P4HA1 ABCA12 LRRC42 HDC TANK FAM217B IL20RB LYZL1 KLHL5 NOVA1 CBLN4 CDYL2 DAP ARL4A FUT9 ANKRD1 ATG16L1 EEA1 SULF1 EMILIN3 GLRA1 ZBBX VEPH1 CXCR4 DCAF7 IL6 CPEB4 BCL2L10 PCOLCE2 HNRNPA2B1 OSBPL8 BCAS3 PTK2 OTUD1 LGALS8 NECAB1 PHACTR1 TMEM64 ENTREP1 ADAM30 CHGB INO80 AGPAT2 SETD5 EMCN IQCJ SLC39A8 TMCC3 KDM5B TEX47 RASSF3 EML4 UQCR10 FBXW11 ZDHHC20 PRKCE MSH6 KDM2A ARHGEF26 FCRL3 METTL9 XBP1 ITGB1 AGR2 PTH2R GASK1B BRMS1L TNRC6A MYL12B LMOD3 HPSE2 BAHD1 PPP1R17 IGFBP3 ATXN7 TIPE3 CENPW RUNX1T1 STXBP4 QSOX1 KLC2 NBPF4 H3-3B THEM4 NAT1 MAGEF1 SLC25A24 PKIB NXPH1 KCTD3 ARMC5 ATP5MC3 SIX3 KLF6 ZNF831 LYSMD2 GRB2 SDC4 DCUN1D1 DAD1 UBXN2B HELZ PDE4D MCUR1 CDH4 FOXJ3 HRH3 TMTC2 AURKA UBE2N ENPP2 PHF14 FAM20A TBC1D30 MAN1A2 ARHGAP40 MAF PRR11 LGALS3 TMEM67 OXR1 MECOM MEMO1 NEMF IRF5 RAVER2 MMD KRTAP19-8 TYW2 TYRP1 VANGL1 TNFSF18 DSCAM PEX13 SEMA4C EBAG9 OR2V2 CUX1 AMBRA1 STAG1 MLLT10 FANK1 EHBP1 ZG16 IL1R1 NAA38 CLSTN2 TAFA5 SLC13A1 PIK3CB IL36R BPTF NACC2 NOM1 SIL1 LSM3 TGM2 KCMF1 DHRS1 ANKEF1 KLF4 GRAMD1C ITGB6 RNF130 CORO2A NFIL3 RSPO2 SPOPL TNS3 GPHRB CYB561 HDGFL3 NRARP EFHB EXOC4 BLM STK32B MYORG SOCS5 ID4 SYCP2 TSPYL1 SNTB1 MYO1B COA8 GRXCR2 FILIP1L ERRFI1 SALL3 GCNT2 DLG1 INTS8 PNKD SLC60A1 KIF4B MACO1 COLEC10 DMXL2 MSMP SUCO SYPL1 NSUN6 KCNC1 DECR1 ANKRD11 CD55 ONECUT1 PTPRT TMEM242 ATP2C2 RAB6C ANGPT1 CNTN2 SMYD3 ACTB GNA12 RGS6 RCAN3 SASH1 GSX2 SRGAP1 VTI1A CAPN2 SH3PXD2B EMP2 IMMP2L TEX2 TOP1 POLG SMG8 SLA CYP19A1 TMOD2 APOH ABL1 SERPINC1 GDAP2 MAGI3 SEMA5B BRD7 TMPRSS11E CEP120 AGO2 UBR5 SARS1 MAB21L3 HS2ST1 MAP3K3 CHPF2 WWOX LRRTM3 AP1S3 ZFPM2 PALMD HMGCS2 EEIG1 SCGB3A2 KLHL28 ATAD2 DPM1 KLHL38 EDN3 GDPD4 STOX1 CHMP3 TSC22D2 TSGA10 BFSP1 INPP4B SLMAP TMEM53 SLITRK6 ZNF572 PRKD1 RAB35 COQ6 CCDC125 RAD54B SEMA3D PRPF38B STMND1 SYT12 IFNG MIER3 SLC10A5 BANK1 NPTN ELL2 TNFAIP8 CCDC54 STC2 SIDT1 RARB KCNC2 ZHX2 CLTC USP25 ELOVL7 ARHGAP32 FSCB NSMCE2 MAPKAPK5 RIN2 POM121L12 RAB10 GNB5 SELENON SLC19A2 PRPF18 HMGCS1 ADGRA2 CPNE3 ESR1 SHQ1 CCN5 TMEM87A NEUROD1 TRAP1 TRIT1 NUDCD1 FAM228A KCNG1 HCRTR2 TRIM54 FNBP1 TMEM17 ATP1B1 CCDC152 VAC14 PRG4 ZNF697 SLC38A6 SOX9 SEMA6A SMIM14 PDIA6 RNF32 HELLS MAP3K20 VIRMA DKK2 EML1 CDH12 AP4E1 TLK2 SLC22A9 GARIN2 TANC2 RMDN1 ADCK1 EDEM3 PRELID3B ALDH1A3 PURB ACSL3 MYO5C DYRK2 PTPDC1 RASA2 KICS2 ZCCHC7 LYPD1 EPHA6 SYTL2 UBA5 STAM2 FLVCR2 CRIM1 SPATA17 ERLN SPRY1 BASP1 DORIP1 NRP1 PRKACA PRMT7 GLIS3 LIMA1 NMD3 RGMA PROKR1 GPR139 GNA14 PHTF1 DUSP10 MBOAT2 ERG KRT8 PTX3 HNMT RGSL1 PPP3CA KIF26A POLR3C SPATA12 TUBA1C SLC4A10 TBX3 ITGB5 PRDM9 GRAMD2B SORCS1 TPBG ARL6 MTA3 GHITM CSNK1A1 DEGS1 SSTR1 CAND1 CD164 KRR1 RC3H1 CFTR MAP3K1 SNN TRPM7 SLC7A13 PPP2R3A HS3ST3A1 TEAD1 CREBBP ARSG CSRNP2 USP8 TRAPPC9 SOX5 RAPGEF1 PARN S100A10 BOD1 ADGRL2 IVNS1ABP SCG3 PLPP3 KIAA1614 HS6ST1 PPP1R3D TMEM168 FAM178B TEP1 TARS1 MRTFB GCNT1 SLC25A25 CAMLG CD2 TRIM25 SPATC1L EFCAB3 CHLSN COX6C CCNG2 CDKAL1 SGMS1 TBK1 CD180 COL28A1 ANKFN1 PLK2 TMPRSS15 ARHGAP12 GLI3 SLC25A51 SKAP1 SMAD3 LAMB1 BRINP3 DHRS9 HACD3 RGS22 SLC39A10 BBS4 SETDB1 COX16 ADARB1 LDHAL6B ZSWIM6 GTF2A1 SH3GL3 GJA3 FBXO43 TOP6BL AKIRIN2 TUFT1 BMPER ACTL7A PKHD1L1 STON2 BCL3 ELAPOR1 STPG2 ZMYND11 CACNG6 TM4SF1 TSPYL5 SIPA1L2 NUDT12 BNC2 SLC1A3 SYBU TMEM38B F2RL1 MARCHF10 ABRA ADAMTS17 METTL4 CCDC47 SLC30A8 PYGL NFIA SOCS2 DHX40 RPLP1 HTR2A UBE2E2 NFKB1 ICOS CRB1 EGF ATP5F1E SUCNR1 MYO5A LUZP2 ZNF764 SLC24A3 SP4 VAV3 BMPR2 ZFP36L1 MREG ICA1 IZUMO2 RNF19A NARS2 NBAS CDH26 CASD1 SH3TC1 EFCAB13 TBL1XR1 SIPA1L3 BORCS5 MACF1 GULP1 TMC5 RFTN1 NDUFS4 MAP3K19 SLC22A16 COG3 THBS2 SLC7A1 SLC9A2 PKIA GDPD1 DAB2IP EML5 LMX1B AZIN1 ATP6V1F ST8SIA4 FABP5 RDH16 POFUT1 TMEM72 SNX16 SLC25A19 NELFCD ARHGAP21 THSD4 RBBP8 TCP11L1 BTD CDC42EP3 KLHL2 ACOT12 UACA SLC25A3 RNF139 GABPB1 TMEM150C LRP1B ADGRF3 FFAR2 LRRC37A3 P2RY2 SLC26A7 EVA1A KMT2C SPPL2A AHR PSMB4 KCNV1 ATP1A1 SNX31 CELF3 FGD5 SPRY4 WDR72 SPATA31D1 ETNK1 KLF7 CLDN3 TGFBR2 EFNA5 RELT ERBB4 ARHGEF28 CXXC4 RPS29 CA2 PHLDB1 STARD13 PLEKHF2 CACNG4 NR5A2 MSANTD1 VGLL4 ZNF281 PIP MCC ERN1 ZNF536 PDP1 SEC11A CBR4 CD83 FBXO32 B4GALNT2 PTPRK DDX42 TNRC18 NTRK1 NKAIN3 AKAP19 TNP1 PDE9A EYA2 CHD6 ZC3H13 AKAP13 SEMA4D KIAA1958 FMO5 JARID2 CACNA1E STK3 KDM4C CSTPP1 MROH5 ATP6V0D2 CAB39L EXOC6B ANXA2 SGK3 SLC38A2 PLCL1 SYK DEPDC1B CPQ ARNT2 ZNF703 KLF10 CEP112 MTSS1 ARID5B POLG2 FLG2 RIPOR2 ZDHHC7 KCNS2 CPNE5 ZNF704 WNT7B RANBP10 PLA2G4D FAM120AOS EPAS1 PARD3 BCL2 ADIPOR2 LMOD2 UBL3 TNFRSF11B GLCCI1 ETV3L TMEM74 ESRP1 GOLPH3L SEMA3C TDRD5 KCNJ8 G2E3 ZHX1 LRRC49 SLC25A36 AGGF1 ZBTB10 IL22 UNK DAPL1 DLG5 MRC2 PIP4K2A NUBP1 B4GALT5 AKAP11 ARL5B CCNL1 ALOX15B CASR SPATS2L RBM47 FOXA1 LYPLAL1 DOK5 CFAP90 PRKCA HOXB1 VXN LIMCH1 CRNN HOOK1 CALCR C8orf88 PHACTR3 BRWD1 XTBD1 ADGRB3 UBE3C ADD3 FKTN EPB41L5 CXCL13 EFHD1 SVIL RAD18 DSTN EVL GCLC CACYBP RUBCNL TRIB3 MTERF3 PLA2G4A CSTF1 AP5S1 ITGA4 SH3BP5 FAM124B ADORA2A KCNK2 XYLT1 JCAD NRCAM SDC2 DST SPAG17 RGS18 ADAMTS18 MSI2 ADNP COX17 AMIGO2 RAD51B UBE4B GRHL2 YLPM1 DDAH1 GHSR ACTL7B CCDC83 SYNDIG1 SLC24A5 SPOP RHOBTB3 EIF4B PKP4 TP63 CRADD GRHPR METTL15 GLDN SP3 DMRT2 ZC3H14 PRLR PXDN KTN1 PSMG1 NCKAP5 NOTCH2 KAT6B PYGB PRELID2 TEX101 ETS2 TBC1D31 NUP35 PIP4P2 COL12A1 PHF3 EMC3 AKAP6 WASHC5 FBXL14 TSHB PPM1B CNGB3 GJA8 RUSC2 CUEDC1 CREBRF CYTH3 TPD52 LRATD2 MPDZ CLCF1 NTAQ1 DCN ELMOD2 KCTD18 SPPL3 RNF19B AKAP12 TMBIM1 PTGER2 PTDSS1 C1QTNF9 KNOP1 DLG2 ICAM2 CHL1 FAM174B AXIN2 ZNF804A PLCG2 OTULINL HIVEP1 TLE4 SDK1 SELE CBS PACS1 EIF3E TRAF3IP2 NPNT SCHIP1 WNT11 HECTD1 DNAH5 RPL22L1 TACO1 TRIM32 NKX2-4 SPTLC2 RNF103 TNFSF8 SLC35F3 NVL SLCO6A1 UBE2T FGF10 MITF RPL38 OR1D5 NFYB CTNND2 PLCXD2 NAA20 PAPOLB EMC2 SOWAHB RAB3IP ECHDC3 OTOS PRKAR1A ARSB CYRIA CCSER1 RPA3 SLITRK1 ATG4C STN1 SMURF2 NSUN7 SPIRE2 GPR65 TET2 KAZN GXYLT1 RUNX1 SOX2 PPP4R4 SDR42E1 ZNF608 FOXL2 PLCB1 HYDIN UBE2H FGF7 GREB1 LPCAT1 LAPTM4B COL5A1 RAD23B CHRNA9 GNAQ ALX1 TRIB1 IFT122 CEP295NL RBL2 GRIK2 SLC38A4 CFAP418 PDIK1L FAM110B RAP1B FOXA2 PPM1H TMEM65 SI ALKAL2 PPARD ATF7IP GALNT3 OTUD6B MMP17 ADAM2 FSTL5 PPP1R15B GALNTL6 SLC4A8 PICALM DOCK8 VTCN1 NME7 LRP2 MACROH2A1 ATP2B1 GPR151 PPFIBP2 FER1L6 GSK3B KRT3 GBE1 SLC1A4 FRS2 SEMA3E EFNA3 ABCA5 FAM227B IL16 LMNB1 ORC2 GDNF FBXW7 PHLDB2 ZFHX3 ERC2 MTPAP EPHA4 HTR1E TMEM120B PLEKHG3 TOMM6 SNTB2 NRIP1 THBS1 ZNF217 TES CRYBG1 SYCP1 GIN1 TM4SF18 ELF3 BTBD9 NCALD DERL1 SH2D4B SULT6B1 CARTPT CDK8 MDM2 GLYATL3 GPR137 SHTN1 WFDC5 CDH1 INSIG1 DBNDD1 SPINK14 ARID3B NDUFB9 CASQ2 FAM234B UBE2D2 LRIG2 ATP10B C1orf21 ARL14 SRSF1 INPP5D PSPC1 KITLG ZDHHC3 ATOSA INSYN2B STRADA CLK3 PGAP1 MED13 GALNT16 NAV2 ST6GALNAC4 ERG28 TSPEAR CDK14 ADCY5 RRM2B CEP95 POU5F1B MAPK6 SOX13 SIX2 CCDC34 TATDN1 YES1 CACHD1 HCAR2 STK31 PSKH2 SRBD1 SH3RF2 SRRM1 RNF43 OSGIN2 CCDC170 PEF1 MATN3 ACKR3 CTSB THEM5 NAALADL2 VMP1 CRISPLD2 RND3 TRIM42 WASL STX6 BICD2 NOL11 SMAD2 GCA KRT20 DENND1A SUSD6 SYT1 PLXDC2 TSHZ3 ELF1 DIP2B IQSEC3 AAGAB SSPN SNX29 BCL9 TNS1 TGFB2 TECRL PCDH10 MARK4 AFF3 IFFO2 EPHA3 CD47 SAP30BP CAPN13 RXRA SH2D3C HMCN1 TBC1D5 EEIG2 TMPRSS13 ISL2 SACK1B GAREM1 ESRRG ACP3 ZMYM2 NEK7 MINDY3 PAM ZHX3 EDN2 NCOA2 NIPAL2 MYT1 PLSCR4 PIGC FOXC1 CNBD1 PRKACB MDM4 MTCL1 RHOB CDCA7 ATP6V1C1 HEG1 EGLN3 FBXW2 FZD1 LY6H INAVA PXDNL HMOX2 PTPN4 PFKP GPR52 INTS2 TLE1 KLF13 DLD C19orf47 GBGT1 CD101 CHML WWP1 LPP AMDHD1 KBTBD2 LPIN2 RBMS1 WBP1L PLOD2 SPTSSB SHH TFAP2C GATA3
